Paper: PMC9121100
Source: Rummagene, which extracts columns of genes from supplementary tables. Genes are given as human symbols even where the study used another organism, and not in the table's order.

Column: Table_4.docx-0-Targets
Caption: TTD, OMIM, GeneCards, and DrugBank databases were used to identify 767 PD-related target genes (**Supplementary Table 4**)  Click here for additional data file
Genes (702): ABCA1, ABCA4, ABCA7, ABCB1, ABCB4, ABCG2, ABCG8, ACACB, ACE, ACTA2, ACTB, ACTC1, ACTG1, ADAM10, ADAM17, ADH1C, ADNP, ADORA1, ADORA2A, ADORA2B, ADRA1A, ADRA1B, ADRA1D, ADRA2A, ADRA2B, ADRA2C, ADRB1, ADRB2, ADRB3, AGL, AIF1, AIMP2, AKT1, ALB, ALS2, ANK2, ANO3, APC, APCS, APOA1, APOB, APOE, APP, APPL1, AR, ARPC1B, ARSA, ATG16L1, ATM, ATN1, ATP13A2, ATP1A1, ATP1A3, ATP2B3, ATP2C1, ATP6AP2, ATP7B, ATXN1, ATXN10, ATXN2, ATXN3, ATXN7, AUP1, BACE1, BAP1, BAX, BCHE, BCKDHB, BCL2, BDNF, BECN1, BMP2, BMP4, BMPR2, BRCA1, BRCA2, BSCL2, BST1, C19orf12, C1QBP, C9orf72, CACNA1A, CACNA1C, CACNA1D, CALB1, CALHM1, CAPN1, CASP3, CASP8, CASP9, CAT, CAV1, CAV3, CBS, CCL2, CCL3, CCND1, CCR6, CD36, CD40, CD40LG, CDC42, CDH1, CDK5, CDKN2A, CFH, CFTR, CHAT, CHCHD10, CHCHD2, CHI3L1, CHM, CHMP2B, CHRM1, CHRM2, CHRM3, CHRM4, CHRM5, CHRNA3, CHRNA4, CHRNA7, CLN3, CLU, CNR1, CNTF, COASY, COL4A1, COMT, COPA, COQ2, CP, CRB2, CREBBP, CRH, CRYAA, CRYAB, CSF1R, CST3, CTLA4, CTNNB1, CTSB, CTSD, CX3CR1, CXCL8, CXCR4, CYBB, CYCS, CYP1A1, CYP1A2, CYP2A6, CYP2B6, CYP2C18, CYP2C19, CYP2C8, CYP2C9, CYP2D6, CYP2E1, CYP3A4, CYP3A43, CYP3A5, CYP3A7, DBH, DBT, DCAF17, DCTN1, DDC, DDOST, DES, DHTKD1, DHX16, DKK1, DLG4, DMD, DMPK, DNAJB11, DNAJC13, DNAJC6, DNM1L, DNMT1, DRD1, DRD2, DRD3, DRD4, DRD5, DSC2, DSC3, DYNC1H1, DYRK1A, DZIP1L, ECE1, ECM1, EGF, EGFR, EGR2, EIF4G1, ELOVL4, ENPP1, EP300, EPHA3, EPM2A, ERBB2, ERBB4, ERCC6, ESR2, F2, FA2H, FARSB, FAS, FASLG, FBXO7, FGF20, FGF8, FGFR1, FIG4, FKBP1A, FMR1, FN1, FOXD3, FOXO1, FTL, FUS, FXN, G6PD, GAA, GABRG3, GAD1, GAK, GALC, GAPDH, GARS1, GATA4, GBA1, GBE1, GCH1, GDAP1, GDF6, GDNF, GFAP, GFM1, GIGYF2, GJA1, GJB1, GLA, GLE1, GLI3, GLUD1, GLUD2, GLUL, GM2A, GNAL, GNB4, GPR37, GRIA1, GRIA2, GRIA3, GRIA4, GRIK2, GRIN2A, GRIN2B, GRIN3A, GRM1, GRM5, GRN, GSK3B, GSR, GYG1, GYS1, H2AC18, HARS1, HCRT, HEXA, HEXB, HFE, HGF, HLA-DPB1, HLA-DQA1, HLA-DQB1, HLA-DRA, HLA-DRB1, HLA-DRB5, HMOX1, HNRNPA1, HNRNPA2B1, HOXD10, HP, HPCA, HRAS, HRH1, HSP90AA1, HSPA4, HSPA8, HSPA9, HSPB1, HTR1A, HTR1B, HTR1D, HTR1E, HTR2A, HTR2B, HTR2C, HTR3A, HTR4, HTR6, HTR7, HTRA2, HTT, HUWE1, IDUA, IFNG, IGF1, IGF1R, IGF2, IGF2R, IGHMBP2, IL10, IL17A, IL1A, IL1B, IL2, IL23R, IL4, IL6, INAVA, INPP5E, INS, IREB2, IRF5, IRGM, IRS1, ITPR1, JAG1, JAK2, JPH1, JPH3, JUN, JUP, KANSL1, KARS1, KCNC3, KCNH2, KCNJ2, KCNQ1, KIF1B, KIF5A, KIT, KLK6, KMT2B, KRAS, LAMP1, LAMP2, LDHA, LINGO1, LIPA, LMNA, LMX1A, LMX1B, LOX, LPA, LPL, LRP5, LRRK2, LRSAM1, MAF, MAOA, MAOB, MAP2, MAP2K1, MAPK1, MAPK10, MAPK14, MAPK3, MAPK8, MAPT, MBP, MCCC1, MCOLN1, MDM2, MECP2, MFN2, MGMT, MME, MMP9, MPO, MPV17, MPZ, MSH2, MSX1, MT-ATP6, MT-ATP8, MT-CO1, MT-CO2, MT-CYB, MT-ND1, MT-ND2, MT-ND3, MT-ND4, MT-ND5, MT-ND6, MTHFR, MTOR, MUC1, MYBPC3, MYC, MYH6, MYH7, NAT2, NCF1, NCF2, NCSTN, NDRG1, NDUFA1, NDUFS3, NDUFS4, NDUFV1, NDUFV2, NEFH, NEFL, NEK1, NF1, NFE2L2, NFKB1, NGF, NGFR, NHLRC1, NKX2-5, NOD2, NOS1, NOS2, NOS3, NOTCH1, NOTCH2, NOTCH2NLC, NPC1, NPC2, NQO1, NQO2, NR1H4, NR4A2, NRAS, NRG1, NRTN, NTF3, NTF4, NTRK1, NTRK2, NTS, OGDH, OPTN, ORM1, ORM2, OTX2, P4HB, PACRG, PAH, PANK2, PARK7, PARL, PARP1, PAX2, PAX6, PCDH19, PDCD1, PDE11A, PDE4A, PDE4B, PDE4D, PDE8B, PDGFB, PDGFRA, PDGFRB, PDYN, PDZD7, PGAM2, PHB1, PHOX2B, PHYH, PICALM, PIK3CA, PINK1, PITX2, PITX3, PKD2, PKHD1, PLA2G6, PLAU, PLEKHG5, PMP2, PNKD, PNPLA2, PODXL, POGLUT1, POLG, PON1, PON2, POU2F2, PPARG, PPARGC1A, PPM1K, PRDM10, PREP, PRKAG2, PRKN, PRKRA, PRNP, PRODH, PROM1, PSAP, PSEN1, PSEN2, PSENEN, PTEN, PTPN11, PVALB, PYGM, RAB11A, RAB29, RAB39B, RAB40AL, RAB5A, RAB7A, RAF1, RBFOX3, RD3, RELN, REN, REST, RET, RHCE, RNF19A, RPS27A, RRM2B, RYR1, RYR2, S100B, SAG, SAR1B, SBF2, SCARB2, SCN1A, SCN2A, SCN5A, SCN8A, SCN9A, SDHB, SEC63, SERPINA1, SERPINA3, SERPINC1, SETX, SFRP4, SGCE, SH3TC2, SHH, SI, SIGMAR1, SLC11A1, SLC11A2, SLC15A1, SLC16A10, SLC17A5, SLC18A2, SLC1A2, SLC1A3, SLC20A2, SLC22A1, SLC22A2, SLC22A3, SLC22A6, SLC25A16, SLC25A4, SLC26A4, SLC2A1, SLC30A10, SLC39A14, SLC47A1, SLC47A2, SLC6A2, SLC6A3, SLC6A4, SLC7A5, SLC7A8, SLCO1B1, SLCO1B3, SLCO3A1, SLURP1, SMAD3, SMARCA4, SMN1, SMN2, SMPD1, SNAP25, SNCA, SNCAIP, SNCB, SNCG, SNX27, SNX3, SOD1, SOD2, SORL1, SOX2, SP110, SPG11, SPR, SPTLC1, SQSTM1, SRC, STAT1, STAT3, STH, STUB1, STX1B, STXBP1, SULT1A1, SULT1A2, SULT1A3, SULT1B1, SULT1E1, SURF1, SYNJ1, SYP, SYT11, TAAR1, TAC1, TAF1, TARDBP, TBK1, TBP, TBX5, TERT, TF, TFAM, TG, TGFB1, TGFBR2, TGM2, TH, THAP1, TIA1, TK2, TLR2, TLR4, TLR5, TMEM106B, TMEM230, TMEM67, TNF, TNFRSF11B, TNFRSF1A, TNNI3, TNNI3K, TNNT2, TOR1A, TP53, TPH1, TPM3, TREM2, TRH, TRIM2, TRPM7, TSC1, TSC2, TSPO, TTR, TUBA1B, TUBA4A, TWNK, TYR, U2AF1, UBA1, UBB, UBE2L3, UBE3A, UBQLN2, UCHL1, UGCG, UGT1A1, UGT1A10, UGT1A3, UGT1A4, UGT1A6, UGT1A7, UGT1A8, UGT1A9, UGT2B15, UGT2B4, UGT2B7, VCP, VDAC1, VEGFA, VIM, VPS13A, VPS13C, VPS26A, VPS35, WASHC4, WASHC5, WDR45, YARS1, ZAP70, ZFAT, ZNF687

Column: Table_3.docx-0-Gene_name
Caption: which included TNF, IL-1β, IL-2, IL-4, and IL-6. The detailed information is shown in **Supplementary Table 3**  Click here for additional data file
Genes (226): ABCG2, ACACA, ACHE, ACP3, ADH1B, ADH1C, ADRA1A, ADRA1B, ADRA1D, ADRA2A, ADRA2B, ADRA2C, ADRB1, ADRB2, AHR, AHSA1, AKR1C3, AKT1, ALOX5, AR, ATP5F1B, BACE1, BAX, BCL2, BCL2L1, BIRC5, CA2, CALM1, CASP3, CASP8, CASP9, CAT, CAV1, CCL2, CCNA2, CCNB1, CCND1, CD14, CD40LG, CDKN1A, CDKN2A, CHEK1, CHEK2, CHRM1, CHRM2, CHRM3, CHRM4, CHRM5, CHRNA2, CHRNA7, CHUK, CLDN4, COL1A1, COL3A1, CRP, CTRB1, CTSD, CXCL10, CXCL11, CXCL2, CXCL8, CYP1A1, CYP1A2, CYP1B1, CYP3A4, DCAF5, DIO1, DPP4, DRD1, DRD2, DRD3, DRD4, DRD5, DUOX2, E2F1, E2F2, EGF, EGFR, EIF6, ELK1, ERBB2, ERBB3, ESR1, ESR2, F10, F3, F7, FOS, GABRA1, GABRA2, GABRA5, GABRA6, GABRB3, GJA1, GRIA2, GSK3B, GSTM1, GSTM2, GSTP1, HAS2, HERC5, HIF1A, HK2, HMOX1, HSD3B1, HSD3B2, HSF1, HSP90AA1, HSPA5, HSPB1, HTR2A, HTR2C, HTR3A, HTR7, ICAM1, IFNG, IGF2, IGFBP3, IKBKB, IL10, IL1A, IL1B, IL2, IL4, IL6, INSR, IRF1, JUN, KCNH2, KCNMA1, KDR, LBP, LPL, LTA4H, LYZ, MAOA, MAOB, MAP2, MAPK1, MAPK14, MAPK8, MDK, MET, MGAM, MMP1, MMP2, MMP3, MMP9, MPO, MT-ND6, MYC, NCF1, NCOA1, NCOA2, NFE2L2, NFKBIA, NGF, NKX3-1, NOS2, NOS3, NPEPPS, NQO1, NR1I2, NR1I3, NR3C2, ODC1, OLR1, OPRD1, OPRK1, OPRM1, PARP1, PCOLCE, PDE10A, PDE3A, PGR, PIK3CG, PIM1, PKIA, PLAT, PLAU, PON1, POR, PPARA, PPARD, PPARG, PPP3CA, PRKCA, PRKCB, PRSS1, PSMD3, PTEN, PTGER3, PTGS1, PTGS2, PYGM, RAF1, RASA1, RASSF1, RB1, RELA, RUNX1T1, RUNX2, RXRA, RXRB, SCN5A, SELE, SERPINE1, SIRT1, SLC2A4, SLC6A2, SLC6A3, SLC6A4, SLPI, SOD1, SPP1, STAT1, SULT1E1, TGFB1, THBD, TNF, TOP1, TOP2A, TP53, VCAM1, VEGFA, XDH
